Paper: PMC9159352
Source: Rummagene, which extracts columns of genes from supplementary tables. Genes are given as human symbols even where the study used another organism, and not in the table's order.

Column: Table7.XLSX-candidates-Table_S7_Short_gestation_length_genes_in_dbPTB
Caption: Click here for additional data file
Genes (111): TSHR, TAF9B, EXOSC4, IGF1, IGF1R, SMAD4, DUSP5, AP3M2, CTNNB1, MAPK3, DDO, SALL1, TPRG1, PITRM1, RAP1A, EPHB2, RAMP1, ATRNL1, NGF, KCNN3, NEFL, MTR, HOXA2, GC, TMEFF2, NEGR1, KLHL18, ETV5, CD163, GPR107, SMAD5, SEMA3C, PRL, SHMT1, SAMD14, HS6ST1, KLF15, P2RY13, SERPINH1, MAP2K3, CHST15, E2F5, UST, RGS7, COL5A2, TGFB1, HS3ST5, SLC23A2, TRPM6, QRSL1, PLA2G4A, KATNAL2, CHST11, ADAMTS15, VIL1, CRP, ZBTB10, AFP, CCL8, EID2, HLA-DOB, BMP2, TLR3, ETS2, CD69, COL23A1, CD86, TIRAP, RXFP1, CRHBP, KDR, ANXA1, KCNMB4, PLAUR, MMP9, CYP19A1, SORCS1, FOXO1, STAT1, PLEKHG6, MYBL2, CA8, FMN1, PTPRZ1, PGR, PRKCA, LOXL4, ALOX5, VEGFA, HDC, MBL2, SULT4A1, FCER1A, NMUR1, CD14, CNTLN, PPP3CA, HRH4, TLR4, MBNL1, MAPK11, CSF3, TLR8, UPK3A, TMEM150C, ARHGAP24, MTRR, CHSY1, IAPP, TGFB2, HS3ST3A1

Column: Table6.XLSX-summary-Table_S6_Candidate_genes_of_RNA-seq
Caption: Click here for additional data file
Genes (996): BZW1, GLYATL2, SLC35G1, QTRT1, COL6A6, SMAD7, RNF19A, HYCC2, SALL1, ARID3B, AP3M2, NLGN3, MAMLD1, SFMBT1, NECTIN4, MYBL2, L1CAM, CFAP65, CREB5, PDZRN3, BMERB1, LUZP2, ZSWIM9, COL28A1, CTHRC1, NUDT3, GLCCI1, MSMB, DPF1, ECT2L, DMRT3, OR6K6, MMP9, RCN2, TIGD3, PLCG2, CYTH1, CRP, TIRAP, PNRC2, CHRNA5, RPS23, AQP4, GRK3, TOX3, KCNH8, TSFM, LRRC57, RIBC2, KCNJ14, PPP2R5B, CLPX, VWA2, GPR161, ABLIM2, RNF208, OAF, ARMC3, ARMCX2, GCNT2, FBN1, TAF9B, CDH2, DKK4, PAQR9, AP4S1, SLC39A10, CCR2, HHIPL2, XXYLT1, ADRA1B, MAPK3, MTNAP1, PRKACA, ZAN, CA12, PSPH, COL6A3, PLVAP, NCF2, FOXO4, CBR1, YAP1, MEX3A, SERPINH1, DTNBP1, RPH3A, TTC29, CNRIP1, PLEKHH2, PTPRD, SELENOP, LRRC9, LRP12, VARS2, YBX2, TLR8, GSTO2, COCH, ZFYVE16, CD3D, PROKR2, ADAMTS16, DPP8, MMRN1, PTPRN, CSNK1G3, TACSTD2, TAC1, TENM1, TMEM63B, TBC1D8B, PPP1R14C, LRFN3, AMBP, ANXA13, RGL1, MLH3, VNN1, ALDH1A1, SLC9A8, RIGI, GNB5, FLVCR1, SOAT1, COL21A1, TLR3, KNG1, LENG8, ALG11, HDC, SELENOI, FBXO9, NOVA1, CLMN, FBXO15, IGFBP2, XG, MFSD2B, CABCOCO1, GPD1, CRTAM, TROAP, POGLUT3, TMEM178A, NALF1, KLHL7, F2RL2, RHOBTB3, PEBP4, LRP1B, HOXA2, CFAP221, CAMKV, RASGRF2, ACSM4, GDA, SLCO5A1, RSPO3, AGER, LRCH1, DLX6, GCA, PACC1, LRRC49, ADCY1, ZNF423, NSDHL, LYRM7, AFG1L, LRRC25, PRR3, ZNF404, CADPS2, BNIP1, TNKS, IRAK3, STAT1, PLK3, DIAPH2, RPGRIP1, AOX1, GPRASP2, SLC20A2, MSC, AMMECR1, MSANTD3-TMEFF1, CAPN7, ELOVL6, DSG3, DSCAML1, ASXL3, DNAJC10, RIDA, CLIC2, COL17A1, THBS2, KLHL4, ARMC2, WASF3, IFIT2, CFAP100, NLN, PHYH, ZBTB25, NR5A2, NEGR1, SUCNR1, RGS6, COL5A2, RCSD1, DUSP18, SETBP1, CNTN1, PLSCR4, SLC1A2, ATRNL1, COLEC12, BMPR2, IZUMO4, IFFO2, CDH20, CNMD, LACTB, SERPINF1, DNAL1, CYP20A1, SACK1E, NFYA, SNTB2, ARHGAP29, FAP, ARMCX1, STMND1, PKIG, KCNE3, HIBCH, ARID3C, PTPRH, LMNA, C6orf132, RECK, RANBP3L, KITLG, APPBP2, STYK1, ADH4, DCX, FGL1, MYBPC2, TTC16, SLFNL1, SACK1D, SHH, ALAS2, SAV1, TMEM52B, SH3BGRL3, GPR19, NEK4, NFU1, LRP2, SLC2A11, CLRN3, ZSCAN23, PEG3, CHAC1, PLCD3, MCTP1, FAM111A, OSTM1, KIAA0586, CKS2, PLPPR4, E2F5, INVS, DCT, SORCS1, MYL3, BBS7, CLEC12A, FNDC5, MEDAG, DUSP1, LTBP1, MYO1B, PTH1R, DRC1, TNPO1, MBNL1, TRIM38, ZC2HC1C, RAMP1, STMN1, C3orf70, P2RY10, ADAM12, ARHGAP6, RTL1, TPBG, QRSL1, SBSPON, LRMDA, CHL1, KCNK9, ALDH3A1, ELMOD1, R3HDM1, RPS9, TKTL2, SERPINF2, PI15, TMEM35A, LARP6, FRMPD1, SLC5A12, CA4, CSF3R, WT1, LDLRAP1, RNF39, TTC23, NECAB1, ATR, CCL28, AGBL4, HEPACAM2, PCBP1, ENTPD6, NLRC3, TM4SF4, H1-2, CCDC154, SIM2, CCDC166, SCG3, FBXO30, BOC, PROCA1, SERPINA12, GPATCH2L, DNAI4, UGT8, SAG, GPSM2, NOX4, PM20D2, COPB2, OPCML, CASS4, RASAL1, ANAPC7, ETV2, RPL28, HBM, CLOCK, CD86, WDR54, FOXP1, EPRS1, IQGAP1, ZNF232, RXFP4, DNAH7, MCCC1, PLEKHG6, NTPCR, MPEG1, WDR48, ATM, NTRK2, AKAP6, ITPR3, H2AC20, CTRC, ADIPOR2, GZMA, SPON1, C2orf69, MATN3, GINM1, ITPKC, PPP1R27, ATRIP, CLP1, GABRA1, TFAP2C, A4GALT, DPYSL3, GPR179, CPT1A, ZFP42, SV2A, STOX2, CDC25C, SLC8A2, DCAF10, MACROD1, GALK2, ZNF385D, ZNF541, COPS7A, PTPRZ1, GFRA2, NKAIN1, CHSY1, FAAP24, FCER1A, BRAF, COL12A1, HAGHL, ZMIZ1, ZDBF2, KMO, HLF, GRWD1, ADAMTSL3, SHLD2, NUP62CL, CACUL1, SPP1, RPS6KA6, KCNMA1, TLCD1, ZMAT1, MCM6, PSEN2, ARHGAP20, CCDC40, PDE7B, SNCG, TFR2, RFC3, HOXB5, PPP1R11, DUSP26, CABYR, SCN3A, LOXL4, HLA-DRA, DNAJC22, LRRTM4, SLCO3A1, TMEM45B, ST6GALNAC3, BSPRY, ADAP2, GAPDH, CYP4F8, WNT16, PSD3, DOK6, C16orf89, MAP3K13, CACNA2D1, DRD1, ETV5, CHD1L, DOT1L, TRIM22, VCAN, AASDHPPT, TTBK2, REPS2, FANCE, GRIPAP1, TCEA3, NANOS3, ATP2A3, ZNF853, ZSCAN2, SULT2A1, TLCD5, EDRF1, KCNJ3, FABP2, ENOX1, ZC3H11D, TGFB1, LURAP1L, NYAP1, SPAG5, HPX, STK17A, CYTIP, ELAPOR2, SYMPK, CREBL2, SPDYC, DEDD, MLNR, CLMP, SOD2, PRRX1, SERF2, PDSS2, TMEM196, RNF150, ATP1B4, SPINT1, OGFRL1, KLHL32, TMEM72, XPOT, MUC15, NRCAM, CELSR3, KLHL5, CHGA, LIMD2, NPAS3, TNFSF14, ZNF569, CDCP1, SLC30A8, PECAM1, ZNF658, SLC6A15, NRAP, FMO5, ABCG4, CA5B, DGKI, PRSS35, CDKN1B, TMEM74, VAPB, SEZ6L, ENO3, NKIRAS1, CCDC117, SLC6A17, KCNC2, CEP85, IGF2BP1, EIF2B4, RNF182, GGH, PRXL2A, SCIN, BACH2, CIDEB, DENND4C, KDM5D, MPST, DENND1A, GPR156, THPO, ZNF782, RGS7, MCUB, METTL15, LRP11, RPS6KC1, GFPT2, NMUR1, SAMD14, COL6A5, SLC35B3, ZNF461, GALNTL5, C6orf136, CAMKK1, INTU, DOCK10, NEFL, SLC8A3, METTL18, EPS8L1, LRRC8A, EYA2, PHLDB1, RRM2B, DAB1, UBD, RASSF5, ASIC2, NDN, CD9, PLEKHF2, MCFD2, STK40, MSH2, IL31RA, GFPT1, FSTL1, EIF4E3, ELF5, AKAP8L, AVIL, KLHL33, SLC7A2, CEP78, MKLN1, NAB2, SAMD11, AGBL2, EME1, DCLK3, SLC38A4, CDCA8, LMX1B, TNFSF13, SH3BGR, RPA3, TMEM223, FKBP14, SLC5A7, BBS10, EPB41L2, S100A1, FIGN, PDZD11, CCL8, CLIC5, KPNB1, LRAT, DHX57, ETV4, PLAUR, SERPINA11, RHNO1, DFFB, TTC9B, VEGFD, S100A6, PPP1R36, ALX1, TMED9, RALYL, PCDHGB5, SYT17, ETV7, PLEKHG3, PFN1, CATSPER3, ZNF619, ATG12, CDC6, COPB1, ZKSCAN1, CACNA2D3, NWD2, PCCA, MPDU1, BCL2L1, CADM1, PROSER2, ACTN3, RPL27, ASPN, PROM1, KBTBD6, TOGARAM1, CLGN, STX1A, SPMIP4, DDO, SCAI, TEAD2, MT-CO3, ATP13A5, TP53INP1, KIFBP, GIPR, SPINK7, KDM4C, WNK3, MGME1, LRRIQ3, SLC6A6, TEX14, GIPC2, EPHB2, RBL2, EMILIN2, SERHL2, DECR1, SGTB, CYP4V2, CYB5D2, HHLA2, ARSB, MRAP2, VDAC1, ATP5PO, SLC51A, DYNC2H1, RIMS4, MEOX1, TBX21, GPT2, PNLIP, SPC24, SLC25A53, LANCL3, ERLEC1, NR2C2AP, HAP1, ADGRF3, OR51E1, FHIP1A, PARN, FOXM1, NRIP1, EBF3, RASSF9, ANKS6, PRR5L, PLCE1, MT-ATP6, MTCL2, AKAP3, NUPR1, GPAM, ACTR6, NDE1, HUNK, DR1, SLC43A1, SLC35D3, COA7, SEZ6, XPO1, MOB3C, GPR55, B4GALNT4, HOATZ, RNF32, NNT, MAL, PLXNC1, RTCA, NAGS, CHURC1, ANKEF1, MRPL58, TMEM123, GRPR, F11, REM2, CYTH4, VSTM4, SLC6A8, TIPE3, SLC2A4, DYNC1I1, HS6ST1, OTUB2, WNT7A, PDIK1L, GALNT15, RAB3GAP1, TIGD4, CEP97, DDA1, MAP4K1, SLC38A8, SLC2A13, ATP5MK, GJA8, ELF3, ARHGEF38, SBSN, TM4SF5, CA3, CDCA7L, F9, PPA1, PADI2, FAM161B, CDKN2A, ABLIM3, ZFR2, ACAN, GRIK4, DNM3, ADGRB3, BDKRB1, FBXO45, HOXC4, SAPCD2, SLC22A13, ACSL5, PLA2G12B, STEAP4, C1orf115, ZNF250, IREB2, FZD7, RNF126, CHP2, DIO2, BHMT, THAP6, JMY, SUGCT, CFD, TBPL1, SUOX, PATJ, ATP7A, LAMA4, EGFL6, MLLT10, L2HGDH, NRG3, BMX, RAI2, PLA2R1, GKN1, AGT, AKR1D1, HOXA7, TNIK, STX11, CRHBP, PDE3A, TBC1D10B, PDE10A, MCOLN3, HPRT1, ILDR1, ALPK2, NTRK1, HOXD9, FGF10, GABBR1, ZDHHC2, POSTN, SESN3, PDE4DIP, MEGF9, ZFYVE26, HOMEZ, C8orf34, TM4SF20, TCEAL1, ARMCX4, SATB1, CACNA1E, LMCD1, MT-ATP8, ANGPT2, GCNT7, WIF1, DTX4, PALB2, ALKAL2, RNF183, DIS3L, OSR1, SPAG1, SAMD3, GTF2A1L, COL4A3, DUSP5, EXD1, ACE2, C4orf33, IRX1, BRCC3, KLHL8, TLL1, QPCT, CD37, NOL6, CD69, AHSG, INTS2, NGF, ZNF606, COLEC11, ZNF248, FST, TRMT1L, TOMM34, DRAM1, CFAP43, DSEL, ZFYVE28, TRPM3, ZNF251, HNF4G, MYCN, SSX2IP, MDGA2, NT5C2, POLR1H, LY9, ARL1, AFG2A, UCK2, KHDRBS3, CREM, MTHFSD, SDC1, EGFR, PIGK, VANGL2, AMDHD1, CMKLR1, EIF2AK3, TNR, PIK3AP1, PGBD2, HABP2, SERPIND1, HAPLN3, DUT, PABPC4L, KCNS2, TUBB1, ENO1, DBX2, IFNAR1, ACSM3, VAV2, TMEM38A, GLB1L2, SV2C, INSYN1, NXT2, TIMM17A, SLC26A4, PSAP, ZNF512, UGGT2, PROCR, ZBTB43, TMLHE, SEL1L3, IAPP, NHS, AGXT2, CHST11, GUCY1A1, DLG2, ERAP1, DRC3, COL16A1, RPS15, CYRIA, TMEM69, LRFN2, P2RX1, ALDH1L2, NCBP1, KCNN2, METTL6, MOCS2, BNC1, ZSCAN9, PDGFC, TBCCD1, PPM1N, TWSG1, ATP4B, MTPN, PRL, PTPN14, RAB1A, CSF3, AP1AR, ZNF235, DDIAS, CAPN13, CDADC1, ORC2, ACADSB, ITGBL1, DCLRE1A, TPMT, JADE1, ATP6V1F, DNAJA4, ICOS, C16orf46, GHSR, FHL2, ANKRD52, HILPDA, TASL, GARIN1A, TIMM21, PIM1, BCO2, ZNF692, SORL1, VPS35, FBXO2, TRPV5, WASF2, NIM1K, PLEKHA6, GALNT5

Column: Table5.XLSX-summary-Table_S5_Candidate_genes_of_selective_sweep_analyses
Caption: Click here for additional data file
Genes (1843): KRTAP11-1, CADM2, GRK1, RAPGEF4, RGS22, GRB10, DOP1B, MCF2L2, SHMT1, CCR5, PLPPR3, MYRFL, P2RY12, AMTN, HGF, CD3G, IVL, SMPDL3B, VWA8, PCDH17, FAM81A, RBM5, SDK1, FLVCR1, TBC1D9B, GOT1, FGL1, TECRL, C5orf58, TMPRSS11B, PPP3CA, SMAD4, GTF2F2, PKHD1, AP5M1, APBB2, CCN6, PDGFRA, SHISA5, FMNL2, SLC18A3, INO80D, SIPA1L2, NTM, NCALD, MAPK12, TCAIM, FRMD3, ZBTB41, PRR16, TMEM192, GPR55, SREBF1, RPS6KC1, NPY5R, TAOK3, SPPL3, NR5A2, TAF4B, PDHX, LCK, SELENOM, POLR3D, METRNL, TMEM74, TTC39A, SUPT5H, MFAP3, PCDH7, ABCA3, TSHR, MYH8, IRX4, FAR2, CWC15, FZD1, MARCHF6, SYNDIG1L, TAPT1, JCAD, TGFBI, SNX19, GPR176, GPX3, TRIB1, TAP1, FRMPD2, OBSCN, AGRN, FAM178B, ATP6V0D2, CFAP90, FASTKD3, EN1, DTL, PFKFB4, LRRC8D, SORCS2, SERPINB12, DSCAML1, LPP, PCGF5, KCNH5, COLGALT2, IDH2, BMP7, TPD52, GPAT3, CNTNAP5, TMEM62, GPR27, UBR3, VEGFC, PCDH18, EFHB, PTPRJ, PAICS, PAPSS1, SEMA3A, SYT8, CASZ1, ZBTB20, SPTLC3, FMN1, CYP24A1, YLPM1, CDC40, HP1BP3, MLNR, PPP2R5A, UBE2U, ALMS1, ABHD2, MAGI2, AFP, FLOT1, NDST4, EXD1, DSEL, FOXO1, SLC13A1, UIMC1, LRFN2, CD6, EPHB2, FAM110D, P2RY13, RNF4, DGKB, INPP1, SFMBT2, PFDN4, LHX1, VSTM1, PDZRN4, LENG8, POLDIP3, DPP9, XYLT1, POLR2B, ZIC1, NPY1R, WDR72, EBF4, OTOL1, PPP6R3, KATNAL2, CTTNBP2, PRKCA, TINAG, BMAL2, DNAH7, HMBOX1, PEBP4, SCN8A, JMJD4, SCARB1, ARID3A, PID1, ST8SIA5, GIT2, DAB2IP, MSR1, COL11A2, TRUB1, SFT2D2, DHX32, PSD3, DAGLA, SAV1, RALGPS1, PDE9A, HNRNPDL, TET2, SEMA3C, CFAP299, NRP1, TGIF1, PLAAT1, ITGA11, KCNMB4, MAST2, AEBP2, KCNQ1, ADAMTS17, UTS2B, ID3, PDGFD, HS3ST3A1, DBX2, SAAL1, ACOT4, FAM217B, MTUS1, TMTC2, GPR85, GALK1, ESRP1, SUSD4, RNASEH2B, NAPG, C2orf42, NPS, BTBD16, SYT13, BBOF1, MITF, PMEPA1, RIPK1, NRG3, GRID2, GYPC, BCAS1, ST3GAL1, WWOX, LRP12, CCDC70, RNF150, ATIC, ASCC1, FAM193A, FLYWCH2, SYBU, RAD54L2, ZNF621, P3H1, KCTD8, RB1CC1, TTLL7, ZFYVE27, SEMA6B, NPTXR, PLCL1, BBOX1, TMEM215, ROPN1L, CREB5, ARHGEF38, STX12, RASSF10, JKAMP, NPY2R, SUGCT, PDP1, ELAVL4, GLRA1, SELENOV, DDX18, PSMG3, SIL1, SRRM4, GPC5, SPMAP2L, ARL6IP6, SLC10A1, BICDL1, PTPN20, MLIP, BCL2L14, RPRM, SPATA6, C2CD5, SMIM2, SSBP3, CFAP95, SOWAHB, GPLD1, NEUROD1, KIRREL1, GALNT10, FAM114A2, CIMIP1, TMEM184A, RRBP1, IFTAP, TRPS1, EXOC4, BNC2, SIRT5, CEP128, PPIC, GLP2R, MFGE8, RECQL5, SMPDL3A, ZSWIM5, TIAM1, TLR5, FZD7, SLC8A1, SLC49A4, PRKDC, C2orf69, NRP2, AFF1, TMEM144, FHIT, PHOX2B, CD36, COL9A1, RLBP1, BCKDHB, TSPAN15, ODF1, THSD7B, HSD17B12, DLEU7, SEMA5A, CEP164, CARD19, ALB, MRS2, RB1, EMC7, OR9I1, MAP2K3, KLHL5, ACTR3, CIBAR1, MRPL39, TBC1D1, GPAM, CYP7B1, BBS9, SS18, ANKRD46, BRINP2, CABIN1, TNFSF11, KCND3, CRISPLD1, MAIP1, SSX2IP, RXFP1, JRKL, KIRREL3, XKR4, PPP2R2B, DOCK3, CLMP, CEL, TNFSF18, C8orf89, SNX29, WDR11, SFRP1, TRIB2, ZFAND4, ADORA2B, RHBDF1, HIVEP1, EVX1, MTHFD1L, LRRCC1, RIMBP2, FNDC3A, TPRG1, CAMKMT, NMBR, TRIQK, RASGEF1C, CACNA2D3, SGPP2, SETD7, PPARD, TMPRSS7, SECISBP2, NECAB1, RAPGEF2, BDP1, HSPA13, TSPAN12, PHLDA1, RUFY3, FTMT, KLHL14, SMIM31, TMEM156, ADGRF1, C3orf70, BMP2, TMEM242, ASB3, LGALS13, RAD54B, TMC1, BZW1, NPTX2, GRIK1, KLHL41, UST, IQCH, UPK3A, B3GNT4, STAU2, PROX1, SLC6A15, TGFBR3, KLHL29, COL21A1, MAPK7, FGD2, NCOR2, RPS6KL1, PKN2, HYI, MEX3D, ANO1, TMEM125, LPCAT3, FAH, DOK6, RBMS3, SLK, ABCC5, HSPB3, ENTREP2, ATG3, TRIM71, NOL4L, DHX15, OVCH1, C1orf232, DPY19L1, NDUFS1, DNM3, RBM12B, CPNE3, WDR18, GOLT1B, MRC1, AHI1, MRPL36, IGFBP1, PSMB9, KLF15, SERPINB9, ALKAL1, CORIN, SDR16C5, RCCD1, PYROXD1, MBD3, NEDD4, CERK, TRPC4, ANKRD17, C8orf34, FASTKD1, DNAH5, NEBL, RESF1, TBC1D32, CYP26B1, VSTM2A, SRSF6, RYBP, GNAT3, PPP1R36, DCLK3, PTBP1, FSTL4, FRMD8, OVOL2, ALDH1L1, MTF1, CNR2, ATF6, CDH8, RABGAP1L, ZDHHC2, BCR, VWC2, LRRFIP2, IMMP2L, LSM7, SCRT2, SLC15A2, SERPINB8, RACGAP1, STIM2, DNER, GNAT1, ZC3H11D, CSPP1, HERC4, KLHL27, IQSEC1, GALK2, NEDD1, SLC16A5, ST8SIA6, HDAC10, ARNT2, POLR3K, ARMC12, TUSC3, NAB1, PLEK2, RASSF9, ERBIN, ADAMTS15, RASGRF1, VIL1, RPH3A, CGNL1, CHRNA1, TRAK2, RHOH, CA8, TRIP12, NRCAM, DPP6, MAT2A, ITPR2, NSD1, NFATC3, MAPKAPK5, NRIP1, ARB2A, ST13, WDSUB1, TMEM117, EIF4ENIF1, YWHAZ, SNTG1, DOCK10, CBX8, CDS1, FARP2, GBE1, PPAT, GDF6, CHRNA9, PPP2R3A, RAP1A, SEPTIN2, AADACL2, CAB39, RFX3, RBP1, DEFB134, NUDCD1, TMPO, AP1B1, GHR, RCAN2, EPB41, TMEM64, FAM216B, MERTK, C19orf12, ZC3HC1, ADGRL2, DGKH, MAP3K8, RAP1GAP2, ATP8B2, DDR2, TNS3, MYO1B, FAM181B, RAB27B, PDE3A, USP3, CD48, IPO11, DHX35, MRPL42, SAFB2, SEMA4D, PSMB8, ZC3H15, MED22, METTL16, HOXC6, SLC28A3, NELL2, QTMAN, ST7, CACNA2D1, FAM135B, ANKRD50, BDH1, UROC1, RGMA, TMCO5A, CFAP65, ADAMTS12, PITRM1, GRIN2D, ADAMTS16, MEF2A, LIPG, GDF10, STK17B, MAP2K4, CHL1, MOS, ABCA8, CFAP20DC, SLC39A10, EXOC2, SNRPD1, GOLGA1, ZNF365, PTPRN2, ADRA1B, UBE2QL1, ABCB11, SLCO1A2, REV1, MEIOB, STAG1, PGM2, ARMC10, AQP9, BUD13, PLCD1, SLC7A6OS, PRKAR1B, LPAR3, SLC45A2, COMMD10, FBLN5, MEIS2, MPND, GUCY1A1, PTGR3, EPHB1, ENOX1, ZNF217, NAF1, MDGA1, IGFBP7, TMEM237, TKTL2, ALOX5, SESTD1, EPS15, SGCD, CNOT6, PRICKLE2, ETV6, VLDLR, AKAP11, ZMAT4, GFOD1, PLXNA4, AKR1D1, CLDN1, NIF3L1, ARL6IP5, TGFB2, PCLO, VEPH1, COL25A1, SERPING1, MYO5A, RLF, SNRNP25, CCL1, TANC2, ITGAV, CEP41, CPAP, HTRA1, GBP2, DSCAM, BUB3, RGCC, ZEB2, EXOSC7, CCDC39, CDH9, HMGCLL1, RECQL, CD163, TECTA, SYMPK, FRK, UTP6, ONECUT1, ZNF484, SLC26A5, SCGN, PGPEP1L, LYLDT1, SSPN, PEX11G, CDC42EP4, FAF1, ZMAT3, GC, NTRK3, ACSF3, ATP6V1C1, E2F5, ZNF470, UNC5D, RNF187, LRRN3, ASTN2, CDS2, CARS1, RNF180, TBCK, SLMAP, PHACTR3, STXBP1, SUMO1, CRPPA, ASPRV1, PGR, CBR3, TGS1, UBE2V2, FBXW11, DEDD2, SLC22A13, SUSD6, TFAP2C, SINHCAF, PLEKHG3, CHAT, RNF19B, DICER1, LRFN1, MTMR14, EIF4B, STX11, OPLAH, TCF21, DRG2, XIRP2, CKAP4, ARHGAP24, METTL4, SBNO2, DRGX, TRIML1, TGFBR2, GATA6, TMEM139, CUL3, NDUFAF6, LYN, CASP8, BRWD1, PTPRU, RFX6, NCOA2, CTNNB1, CA1, HYCC2, EED, PCNX1, ABHD5, FGF5, BATF3, TEKT3, SCN2A, CENPE, FAM227B, PLPPR4, WLS, CNTLN, VPS50, CPNE8, CACNB2, KCND2, MAB21L3, PLCL2, TYRP1, HR, SMOC2, RNGTT, NOA1, MAT1A, RPS12, ROS1, DOK5, RPL31, TMEM114, PROK2, FOXQ1, RUNX1, DDR1, MED12L, NSUN3, SLC2A12, RORB, GRIN2A, SCFD1, ZNF507, RABGAP1, MTFR1, ITGA4, SFXN2, COL5A2, IER5L, PREX1, DYDC2, MRO, ENY2, ODAM, ARMC8, ETV3, LOXL2, OAZ2, SH3GL1, KIF5C, LEMD3, DENND1A, TPH2, ADORA2A, FDCSP, NMUR2, MYO3B, RALYL, CBX6, PAX1, FGF12, SPINK8, EXOSC4, NR4A3, SBF2, SNX8, CTNND2, ELAPOR2, SETBP1, SLC12A8, XKR8, LDB2, KCTD12, CNNM2, INTS1, HACE1, CA14, ITGB4, TTC28, TDRP, WDR75, ATG5, EIF3M, MEST, PTPRB, PHKB, EYA4, BAIAP2L1, SYT10, SUCO, DCAF13, CYP2S1, GRHL2, CABLES1, H2BC5, FLNB, LRPAP1, DAAM2, ENTPD4, SERPINB1, LRRC3B, DOCK2, DCBLD1, LDHB, IMPG1, PRR12, CADM1, ZC3H6, RFC1, DIABLO, UBR5, RNF216, NCAM2, RGS7, ELP1, DMTF1, TUBGCP3, OSTN, OTOP2, POLR2M, RFTN2, MIER3, DAZAP1, FGFR4, NKAIN3, PDE4D, CD8A, TCP11L2, FBXO31, CRTAC1, BTBD9, KLHL8, RGS7BP, C10orf90, TRIM11, KLHL18, ESYT2, ADIRF, ANXA1, SLC22A15, KLF14, STRBP, CD14, ZSWIM9, TGM6, ECHDC2, BMPER, GSTA1, CTNNA1, EIF2S1, PLEKHF1, MCCC2, PATZ1, SPP2, ZMIZ1, ZDHHC14, CDH23, H2BC21, NOP58, RAB3IL1, ADIPOQ, BRMS1L, PTPRK, SEMA3E, TRPM6, KLF7, TMEM178B, SH2D5, GARIN4, MEGF8, SEC16B, SLC23A2, PLEKHA1, KCNB2, RBBP8, ANKIB1, BRINP1, PARP12, AGPAT3, TENT4A, ARMH4, TCF20, MOB3B, FXR1, GMFG, KIAA0408, MGAT4C, SGK1, NOL4, TRIP13, RFTN1, TCF4, FBXO22, TEX264, MPP4, ST6GAL1, TG, DKK1, SULT4A1, ERBB2, SKA2, RBM6, FRAS1, SMCHD1, URB2, MATN1, NR3C2, CATSPERT, CSNK1G3, KLRD1, NIPAL1, TAX1BP1, GASK1B, CBLN4, PAM, CEP85L, COLEC12, ULK4, PKMYT1, ATXN7L1, AMPH, MTR, KCNMA1, ORC2, SYT7, WDR25, ADCY3, FGFR2, CBX4, STK10, SYCP3, PDE7B, MAML3, SLCO5A1, MAST4, KDM4C, TGM5, SP3, SPTBN2, GABRR2, NETO2, MAPK4, CYP39A1, TBC1D5, INSC, MED15, TMPRSS11F, COL6A3, SPG11, CCDC73, ZEB1, ALDH1A2, SPATA7, TRPM3, FYCO1, SNX18, PRIM2, SLC1A1, NKX2-2, ZNF710, PLEKHG2, PRKG2, GXYLT1, RIPOR2, NIBAN2, GALNT2, SP4, COX7A2L, RAVER2, LMBRD1, XRCC1, ATP1A1, ERBB4, DYM, HHIP, CUX1, HOXC8, EIF3J, CFLAR, GNPTAB, CAPRIN2, CNGB3, GATA3, OSBP, CASP10, RBM47, NAA16, PMS1, COL9A3, MPL, HDAC4, PPP1R3B, FASLG, ALG14, FAM78B, CCDC152, FAM117B, TSHZ1, ZNF804A, TNFRSF9, WDFY3, NWD2, LMO7, ELFN1, NEFH, SOCS6, LIG1, CTSO, RPL38, KLF9, APCDD1L, GPBP1L1, PISD, LY96, CCR2, SEC24A, MYO1A, ILRUN, DTNA, SDCCAG8, ARID3B, RBM38, CALB1, TMCC3, ZFP42, PRDM14, GID8, HID1, RNF144B, GPHN, CBL, VEGFA, DAB1, LIFR, TNPO1, SLC5A10, CDH2, YPEL4, FAM135A, FTO, RUNX1T1, MED13L, KIF21A, ARAP2, DCC, FOXG1, TTC17, MBNL2, RSRC1, GPT, POU2F2, SMARCA2, AAGAB, MEX3C, MOB1B, KIT, LRRC4C, CKS2, TARDBP, ZNF326, NSUN2, ERP44, OSBPL1A, CRADD, IRX1, KCNJ3, HAO1, PDGFC, KCNMB3, FREM1, MC3R, NDRG1, STXBP5, GSTK1, DONSON, NTNG1, AK5, PTGR1, OSMR, SNX24, DKK2, FNDC3B, OR10R2, NKX2-3, FOXA2, PDK1, PIM1, CNBD1, UBR4, TMEM135, TK1, SAMD4B, ANKRD34C, TEK, TLR4, TNIP3, CCDC50, SOX14, ITGA7, NAP1L4, ROBO1, ARPP21, ESCO1, CSMD3, GNB1, SSTR1, TTC23, ELP3, SLC52A3, IDH3B, TMEM39B, TYW5, SLC4A4, PSMA6, COG6, CXCL12, TMEM67, ZBBX, TMEM132E, SLC22A11, TAC3, B3GLCT, ADAMTS3, FHIP2A, FANCI, PTPN4, LPCAT1, ATF7IP2, CHST1, SEC23A, GALNT13, DNAJC19, WDFY2, IFNB1, ACTN2, MIX23, POLR3A, SYT4, PCBP1, EIF3B, PRKG1, SMPD3, RCAN1, COPS5, PLAG1, TPGS2, FAM194C, DYRK1A, SPOCK1, DLL3, IFFO2, SLC36A3, STAP1, PLAC8L1, SHC3, HCRTR2, PRKD1, RBIS, CHST15, ZFPM2, CA13, ZNF862, PECAM1, NCAM1, GOLIM4, CREB3L2, PPP1R14C, CCDC91, FAM20A, GFPT1, PYROXD2, PDSS2, PLSCR4, STN1, SLC35F1, NABP1, LRBA, ATF5, PPA2, EPB42, DOCK1, GRSF1, DOCK5, LY6H, CRYZL1, DYSF, TMPRSS15, AGPS, KANK4, PIK3CA, GPN3, CAND1, DLST, CHI3L2, ACOXL, NUAK1, MRPS14, TBC1D19, BTG4, CUBN, ABCA12, SCP2, MSRB3, KCNK16, CENPH, CYYR1, KLHL31, ZNF148, CXXC4, KIAA0586, SHANK2, PDGFA, CHODL, GPR26, TMEM39A, NOL8, ATP5MG, GRIK4, NAPEPLD, CCDC40, ABHD3, CDK15, NBEA, HLA-DOB, RBM46, AKAP10, GDA, SYTL2, CCNG2, OPCML, SPATS2L, WHAMM, RASSF3, PLEKHB2, IFT81, MFSD6, TEX14, CCDC178, GRM3, BACH1, TMA16, SCD5, ZPLD1, BLOC1S1, HK3, C9orf72, ARHGEF10L, NEK11, SULF1, SMAP1, TMEM239, CD300LB, XBP1, PTCHD4, OPA1, PTBP2, HAND1, DMRTC2, MAF, SURF6, IFT38, EID2, KHDRBS3, HERPUD2, UBE2W, IL12B, TIE1, TNNT3, ALDH6A1, ARID1B, SFRP2, NEK10, GAP43, VAV3, ARHGAP22, CUL2, SERPINI2, TENT5A, PRDM5, GPR107, SPECC1, CAMSAP2, SLC38A11, ADGRB3, SLC17A5, DRD1, USP24, ZNF516, CPNE4, MRPS23, LRRC28, ITM2C, OTUD6B, THEMIS, LRFN5, KIAA0930, UBE2E3, ABCG1, KYNU, PAF1, TNKS, SF3B1, AKAP19, HTR1B, HSF2, MGME1, SYT12, FAT2, TRANK1, B2M, CDX1, IKZF3, PRXL2A, MXD3, IVNS1ABP, NUGGC, ABLIM1, GFRA2, AASDHPPT, TMPRSS9, MOGAT2, SBSPON, ZC3H7B, INO80, KCNC2, CCDC68, RARS1, TJP1, ZNF407, TNNI2, NCOA1, MBL2, POU1F1, IRX2, SMCO2, SH3GL2, PPP6C, NEGR1, ABCC12, CACHD1, COPS3, PLSCR1, SHISA8, UBA6, KCNU1, SCAI, CHORDC1, RGS14, BMAL1, SEMA3F, ERCC3, SHQ1, EXOC5, ADAMTSL3, BICC1, RASGEF1B, PMVK, TFB2M, PLEKHF2, BPNT2, TMEM236, LRP1B, MICALL2, IGF1R, SOX5, SERP2, FAM237A, BMP3, GPCPD1, RPS6KA4, NOCT, SLC29A3, ARHGAP18, NPNT, MAP3K9, SEC22A, SATB2, XYLB, COX7C, GBGT1, CENPC, KDR, UCK2, MAPK11, CHRM2, GNAI1, ZNRF3, EPHB3, ERGIC2, REST, LHFPL4, BCO1, ARHGAP31, USP31, ZBTB10, OSR1, RANBP3, CFAP418, ANO6, ZKSCAN5, LIN52, ALS2, SCN3A, C4orf17, SH3BP4, AP3S2, TCF12, RAB15, RAD51, NOX4, KIF13A, KY, LRIG3, ENOPH1, HFM1, POU2F3, GALR1, ADTRP, EDC3, BTBD3, DLGAP1, ZFHX3, CD3D, OR5C1, ENTPD5, TFAP2D, HRH4, ZNF704, PPFIA2, ZCCHC14, PARD3B, MAPK10, JADE1, RNPS1, MAP2, CD44, KCNH8, KLF3, USF3, SMYD3, UBE4A, TP63, TBPL1, TOMM20L, ERCC6, FSTL5, ASIC2, PLD1, JAKMIP2, STRADB, IARS1, SYNDIG1, KLHL23, BTNL2, ALAD, PCED1A, RFX7, TM7SF3, GRM8, VPS16, NUS1, UBXN10, PITX2, GDNF, B3GALT1, CMKLR2, DENND6A, WEE1, KCTD16, ATAD2B, KLHL3, CYTH2, GRIA1, TMX3, PGCKA1, ECHDC1, LPIN2, SLC7A11, DPYD, FAM53A, DAPK1, FOXP1, TESPA1, SAMSN1, LYPLAL1, ZNF521, ZNF446, H1-4, AGBL4, HSCB, GREB1L, CPXM2, SULF2, PALD1, NDUFB3, CD93, CD8B, FZD2, COBLL1, DIDO1, SV2B, BIN1, ACMSD, ZFAT, MYL12A, RAP1B, TRPV5, ELAC2, NR4A2, LOXL4, ARL9, MTBP, DST, TCFL5, PLPPR1, SMIM32, TAS2R39, FBXW8, CLVS1, GPR161, AKT3, SELENOK, PDE7A, PGAP1, CRACD, FSD2, MIB1, EXOC6, CYP19A1, RPS20, PRRX1, ARVCF, KCNJ14, SACK1B, GSTT4, CHCHD3, BICD1, TIMM50, LRATD2, DCAF6, DCAF1, CNTN6, CCDC171, TMEM116, CARMIL1, SLCO3A1, CNOT2, AOX1, TEX9, SLC3A2, HS3ST5, TMEM150C, C9orf40, ANKRD33B, GIMD1, ANKH, RAB38, OR5B21, ARHGEF12, RMDN3, NPEPL1, SEL1L, RCSD1, RIMS1, NKX6-1, CNOT4, PIK3C2G, ASB5, ZBTB18, EIF4A2, POLG, ATP23, LRP2, DNAH11, PRC1, SMTN, TMC5, FLYWCH1, DISC1, ZFR, SORD, CSTA, CRTC3, MGMT, ITGB1, CXCL2, KRT5, OGFRL1, HNRNPD, ANKRD13C, CD302, LYVE1, TRHDE, CDH7, MDFIC2, OSCAR, DPP10, TTYH1, SYK, ACOX3, PPP1R3A, SORCS1, GXYLT2, SP8, FAM114A1, ZWINT, TMEM72, G0S2, OMA1, SIDT1, RCBTB2, ACSS1, IYD, HTRA3, CAMTA1, HTR1F, ST18, SLC25A48, DEPDC1, CDK5RAP2, CTDSPL2, ZFP28, NDC80, PSTPIP1, BANF2, ASXL3, STAM, CDH18, FBXL7, ANK1, SEMA3D, INSYN2B, PARP8, PDIA5, TUBB, COL23A1, TAB2, NINL, STK3, VASH2, NMNAT2, TBC1D16, STMN1, CEP152, ATP13A5, GRIK5, RTTN, B3GNT7, TRDMT1, SATB1, SPRY1, GOLGB1, ACTR8, CDK14, YTHDF3, BRD9, SNX16, MAD1L1, TFIP11, HNF4G, MB21D2, VIM, KRT18, FHIP1A, EFNA2, CA2, USP25, POU2AF1, MAP3K13, STK35, P3H2, CDON, UBR1, CNOT10, NTRK2, NPC2, MTRR, ISG20, CAPZA2, RPS16, PENK, CDH10, IPO8, CDKAL1, SF3B3, RYR2, HPSE2, PLXDC2, MAPKAP1, DENND2D, NDUFB6, TBXT, PLA2G4A, THRB, KCNN3, CMTM4, BHLHE40, GAPVD1, RTN4R, ZNF609, ZRANB3, FUCA1, ZFP36, KNG1, ADCY2, SND1, CNTN3, SREBF2, CTCFL, MGST2, ETS2, MOCS1, UTRN, ARL4C, TBX1, METTL25, KCNV1, RER1, SERPINI1, ANAPC1, COL14A1, EPSTI1, PTAR1, SREK1, ST8SIA1, BTN2A2, ZNF558, VGLL2, SEMA6A, RORA, CCDC134, SMAD5, MBD2, TMEFF2, CD109, NEMP2, ADK, EXOG, CTNNA3, USP6NL, ARHGAP32, TMEM163, RNF19A, TNIK, MTMR12, RPL7A, KIF17, PANK1, FLACC1, ATP6V1D, ABCA4, ATP4B, NAV1, CSN3, CCDC85C, IGF1, CENPP, SRSF4, PSMD7, OSBPL3, LCP2

Column: Table8.XLSX-Sheet1-Unnamed_1
Caption: Click here for additional data file
Genes (839): PRKD1, PRKG1, IFNAR1, PPARD, BATF3, SLC8A2, DGKI, GRM3, PDE9A, NCF2, FZD2, NR4A2, ERCC3, TGFBR3, TGFBI, ERBB2, EFNA2, VPS35, TPH2, FAF1, ALAD, DPP6, POU2F3, BMAL2, PSMB9, TMEM38A, SEMA3D, GATA6, NKX6-1, LMBRD1, ABCC5, COLEC12, ACSS1, COL9A3, SERPINA12, ANO1, DDR1, ZFPM2, TRPV5, SHH, NEUROD1, RRM2B, PROX1, GRIK5, TBX21, COPS5, FASLG, OSMR, CD6, WASF2, KCNMA1, NDST4, BOC, TLL1, LYN, GABBR1, LEMD3, FGF10, IFNB1, RORB, SORD, NMNAT2, MYO3B, DAB1, RGMA, NPY2R, RAB1A, PHOX2B, DCC, ITGB1, RORA, NFYA, ENO1, LY96, H2BC21, UTRN, PARN, PLCE1, PLXNA4, P3H1, NRG3, MCCC2, SLC1A1, DCX, GRIK1, NKX2-2, CYP26B1, GNAI1, LRPAP1, CAND1, SAV1, TARDBP, LMNA, GDNF, SSTR1, STMN1, SETD7, CXCL2, CDH2, GAP43, RIGI, WIF1, NR3C2, MBD3, COL4A3, ADORA2A, CADPS2, SHC3, GDF6, ROS1, CPT1A, GHSR, LTBP1, WNT7A, NPC2, MSH2, LYVE1, PROM1, TPBG, COL6A6, ATF5, SMPD3, MAP2, LRP2, PADI2, ITGB4, BICD1, PREX1, NDN, PCLO, RPS6KA6, COL14A1, PLD1, CACNA1E, MAPKAPK5, RECK, HK3, SPINT1, SLC1A2, RBBP8, DDR2, TGFBR2, NAPEPLD, HLA-DRA, KRT5, UBR5, GHR, SPON1, LIFR, MTHFD1L, TUBB, P2RY10, SFRP2, IL12B, TEK, DTNBP1, EPS15, SEMA4D, KCNQ1, KIT, RPH3A, HTR1F, GZMA, TIAM1, PDE4D, ETV3, GLP2R, UBR4, SLC6A6, SHANK2, ARSB, CDKN1B, SPP1, CD109, GRIN2A, KIRREL1, NEFH, TENM1, GRK3, PRKAR1B, RHBDF1, DFFB, SLC26A4, ATP7A, FAP, ATG5, IQSEC1, RAPGEF4, HNF4G, KCNE3, ZFHX3, TNFSF14, FLOT1, INVS, TFAP2C, RASGRF1, ADAM12, PLA2R1, LPP, WWOX, RACGAP1, NLN, TNR, AGRN, REST, ADCY1, GNB5, WT1, SPOCK1, DAGLA, EPHB3, CACNA2D1, ATP2A3, RUNX1, RASAL1, GBP2, CREM, SPP2, CHRM2, F2RL2, MYL3, ERP44, DAB2IP, VEGFD, PIK3CA, CTNND2, PANK1, ALDH1L1, SERPIND1, ADCY3, FSTL1, F9, STXBP1, TRPC4, GDF10, NRP2, GPR55, SUCNR1, SP3, SGK1, RAP1B, RIPK1, VCAN, GRHL2, IREB2, TMPRSS15, SDC1, DUSP1, CLOCK, HPX, CNR2, DECR1, RB1CC1, BMX, TJP1, SLC7A11, PSAP, FZD1, AGT, MAT2A, CBL, PTPRN, MAPK4, SLC2A13, NPY1R, ALDH1A2, HGF, ATF6, TAC1, PTPRK, FOXP1, ASIC2, TIE1, PSMD7, DGKH, ACTR3, COL6A3, AKT3, GAPDH, MAP3K13, HAP1, SEMA5A, VDAC1, KRT18, IGFBP7, NFATC3, SREBF1, SND1, VEGFC, SMOC2, XYLT1, CFD, DPYSL3, LCK, TCF21, ACAN, LHX1, MITF, PRRX1, CENPE, CFLAR, PKN2, ASPN, FRK, PLCD1, PCCA, ATM, ADCY2, CLPX, BIN1, GRM8, YWHAZ, CD44, CYP24A1, TAOK3, DRD1, CCN6, CA2, CBX4, EBF3, CALB1, GRIN2D, CHST1, PRKDC, MFGE8, MC3R, STX1A, ZEB2, KIF5C, CYTH2, GRIA1, ABHD2, HOXA7, H1-4, SERPINF1, CYTH1, ST13, VAPB, TBX1, CA4, COL11A2, SLC5A7, CD8B, ICOS, CYP4V2, TNKS, GSTA1, NTRK3, YAP1, SULF2, NDRG1, GGH, MBD2, ADAMTS17, TEX264, CABIN1, SEC24A, VIM, GPHN, CD93, PTPRB, MAP4K1, SLK, NSDHL, AMBP, GPR161, POU2F2, SERPINB12, GPX3, ADIPOQ, ITPR2, GRID2, GOT1, GPR176, SMARCA2, TGIF1, PPP2R2B, APBB2, UNC5D, ITGA4, CARMIL1, NCAM1, HTRA1, SERPINI2, TFR2, CYP39A1, VAV2, XBP1, SYT7, RAD51, SH3GL1, CHRNA5, NSD1, GRIK4, NTRK2, MERTK, SUMO1, OSCAR, B2M, NPY5R, COL16A1, GNB1, NRCAM, KNG1, GRPR, MPL, NCOA2, STK3, ZEB1, NCOA1, XPO1, TP63, EIF2S1, HR, FXR1, POU1F1, VPS16, TNFSF18, VAV3, KCND2, SPTBN2, GTF2F2, HNRNPD, THRB, ABLIM1, VLDLR, NTRK1, DIABLO, ACTN2, HDAC10, CCR2, MYO1B, HSD17B12, IGFBP2, PTPRN2, MAGI2, SORL1, IGF2BP1, CXCL12, IKZF3, SREBF2, CACNB2, ILDR1, KMO, RAB38, P3H2, GCA, FLNB, ADGRL2, GRK1, SERPINB9, NOX4, SNCG, ZFP42, HDAC4, CBR1, TBXT, P2RY12, EPHB1, PIK3AP1, COL12A1, RPS6KA4, PENK, STAU2, SV2A, ALX1, CAPZA2, SLC2A4, AP1B1, PLCG2, PSMA6, EIF4B, SOAT1, ERBB4, ELF5, AKAP6, RFC1, ETV4, NR4A3, AMPH, ADIPOR2, PLK3, MSR1, KDM4C, SMAD7, PIM1, HAND1, LMO7, ERBIN, CRADD, BMAL1, TCF12, PECAM1, F11, AKAP8L, CD48, FST, MAPKAP1, FGFR2, KLF9, GSTK1, OSBPL3, ABCB11, THPO, ABCG1, FOXG1, DST, CYP4F8, LIPG, AHSG, HHIP, BHLHE40, PDGFC, TAP1, SORCS2, EGFR, RBL2, EN1, ZFP36, GNAT1, NPTXR, PAX1, PFN1, DAPK1, TNFSF11, PROCR, EXOC4, RAB27B, KLF7, BMPR2, CAB39, EED, PLSCR1, POSTN, CUBN, HCRTR2, ITGBL1, CUL3, ANGPT2, GIPR, CNTN6, GFRA2, MRC1, ELF3, NELL2, MAP2K4, CCL1, CDH8, DKK1, TLR5, STXBP5, CHAT, ANO6, MMRN1, PTPRD, COL17A1, TMX3, ALS2, PKMYT1, GRB10, ACSL5, PTPRJ, GMFG, ALDH1L2, ANK1, HOXC4, PRKACA, SLC8A3, S100A6, PDGFA, RAPGEF2, GALR1, BMP7, ELAVL4, GIT2, MEF2A, SEMA3F, MAPK12, TCF4, MAT1A, NLGN3, DOCK2, SULF1, ITM2C, PDGFD, BMP3, LMX1B, FGF5, P2RX1, CD36, RBP1, GPD1, VANGL2, ADORA2B, BDKRB1, DLG2, MAF, CD3G, DNER, MAP3K9, RCAN1, ADAMTS12, FOXO4, IL31RA, CORIN, AKR1D1, PHYH, RXFP4, STAM, NRIP1, HSPA13, SPPL3, CUX1, RYR2, MIB1, HPSE2, IQGAP1, SEPTIN2, TAB2, SERPINB8, PATZ1, BRAF, PPP2R5B, STAP1, PTPRH, SEMA6A, RGS14, C9orf72, AGER, SCP2, SH3GL2, CHRNA1, MAPK7, SYT4, LDHB, SIRT5, SOD2, TEAD2, ADRA1B, LPAR3, BCR, LAMA4, CHL1, KPNB1, CTNNA3, PDK1, CMKLR1, RUFY3, L1CAM, DISC1, GABRR2, NCOR2, MEIS2, CCL28, MCCC1, CADM1, SOX5, SATB1, CLDN1, THBS2, ITGAV, VNN1, ELFN1, PDE10A, LDB2, MYCN, KIRREL3, DLX6, TRAK2, SULT2A1, KITLG, FABP2, TNIK, ABLIM3, RASGRF2, CREB3L2, WLS, DOCK1, IRAK3, CREB5, FBLN5, ACTN3, RTN4R, SCARB1, CDC25C, SLC8A1, ZNF423, CCR5, OBSCN, BACH1, DNM3, MAPK10, GATA3, NTNG1, IGFBP1, EPB41, MYO1A, CASP8, AGBL4, MEOX1, FMO5, SYNDIG1, LOXL2, CTHRC1, BAIAP2L1, SERPINB1, PTH1R, TG, NR5A2, RNF4, MYO5A, FOXA2, WASF3, SEMA3A, GUCY1A1, STX12, POLG, PRKG2, KCNN2, SFRP1, ADAMTS16, PTPRU, TRIM22, WNT16, CPNE3, FOXM1, GLRA1, SPINK7, MAL, STK10, CEL, PMEPA1, CYP7B1, TNFRSF9, HIVEP1, ALB, S100A1, FBN1, ARHGAP32, TNFSF13, ITPR3, ADAMTS3, KCNJ3, FHL2, COL21A1, KCNC2, FGF12, DICER1, GNAT3, PPP2R5A, ONECUT1, PSMB8, WEE1, FGFR4, TAF4B, ATP1A1, CSF3R, DUSP26, OSBP, NRP1, AQP4, CD8A, SCN8A, ERAP1, PSTPIP1, ZFYVE16, COL9A1, EIF2AK3, CD9, LCP2, DGKB, KLRD1, ARNT2, HSF2, ATIC, SOCS6, HTR1B, SERPINF2, ATR, PAM, SLC3A2, SCIN, MGST2, AVIL, ID3, SEMA3E, TRPS1, PIK3C2G, SYK, HOXB5, CASP10, GPC5, GPLD1, DSCAM, TYRP1, ETV6, COL6A5, CYP2S1, LRAT, KCNMB3, H1-2, ESYT2, COL25A1, RIMS1, OSBPL1A, CD3D, ITGA11, CTNNA1, DYRK1A, NMUR2, QPCT, MAP3K8, NMBR, FZD7, FHIT, CKAP4, NEDD4, RB1, COL28A1, IDH2, PITX2, NPNT, ITGA7, ADAMTSL3, PDZD11, PROKR2, PDGFRA, SERPING1, LDLRAP1, PSEN2, ROBO1, FBXW11, SERPINI1, CHRNA9, GABRA1, DYSF, BCL2L1, ACE2, STN1
